Source: Rummagene, which extracts columns of genes from supplementary tables. Genes are given as human symbols even where the study used another organism, and not in the table's order.

Genes (3): EXOSC10, SLC10A4, EXOSC9
Column: 12864_2024_10725_MOESM6_ESM.xlsx-Table_S6-Unnamed_2

Paper: PMC11391762
